Gene lists read by software from the paper's tables and supplementary files (Rummagene). Names were converted to human gene symbols, whatever the organism studied; row order is not kept.

Genes (14): CA1 CA5A CA3 CA10 CA6 CA13 CA12 CA11 CA14 CA8 CA7 CA2 CA9 CA4
Column: fpls-16-1629553.nxml-Table_1-Chr

Paper: PMC12443757
